Gene lists read by software from the paper's tables and supplementary files (Rummagene). Names were converted to human gene symbols, whatever the organism studied; row order is not kept.

Genes (20): S100A9 CD36 CCR2 CXCL8 THBS1 S100A12 NEXN FCN1 TIMP1 NAMPT LILRA5 IL1B AQP9 CD300E PPP1R15A VCAN MARCO BCL2A1 G0S2 S100A8
Column: 12672_2025_2257_MOESM2_ESM.xlsx-Sheet1-Monocyte_signature

Genes (11): IL6 TLR2 CCR7 FCGR1A CD80 IRF5 CCL5 KYNU CD86 IL1A IL1B
Column: 12672_2025_2257_MOESM2_ESM.xlsx-Sheet1-M1_signature

Genes (18): IRF4 VEGFB TGFB1 MMP9 CCL20 CSF1R CD276 CD163 IL4R FCER2 CTSA TGFB2 CD200R1 MRC1 MMP14 VEGFA MSR1 CTSB
Column: 12672_2025_2257_MOESM2_ESM.xlsx-Sheet1-M2_siganture

Genes (23): CD207 CD80 HLA-DRB5 CD1C PDCD1LG2 CD86 ITGA4 ITGAM CMKLR1 ITGAX HLA-DRA HLA-DOA NRP1 CD4 CD83 HLA-DOB CD209 LY75 CD1A CCR7 CD1B HLA-DRB1 CD40
Column: 12672_2025_2257_MOESM2_ESM.xlsx-Sheet1-MDSC_signature

Genes (32): ZC2HC1A SLCO5A1 BMP2K ARHGAP28 EXTL1 TMEM123 SERINC5 SAMSN1 SLC22A23 PHF24 RNF115 CDKN2B CLU INSM1 FAH ADCY6 RABGAP1 DAP PCGF5 CCSER2 STAP2 ITGB8 GYG2 IL15RA SOCS2 NET1 GYG1 ANKRD33B CNR2 ADORA2A IL15 GPR52
Column: 12672_2025_2257_MOESM2_ESM.xlsx-Sheet1-DC_migration

Genes (13): IL27 IRF2 STAB1 IDO1 FTL ENTPD1 STAT3 CCR7 IRF1 CD274 ANXA1 IL10 SOCS2
Column: 12672_2025_2257_MOESM2_ESM.xlsx-Sheet1-DC_tolorgenic

Genes (6): IFNGR1 IFNGR2 CD163 IL10 IDO1 CD274
Column: 12672_2025_2257_MOESM2_ESM.xlsx-Sheet1-Survival_signature

Paper: PMC11977092
